Paper: PMC4241533
Gene lists read by software from the paper's tables and supplementary files (Rummagene). Names were converted to human gene symbols, whatever the organism studied; row order is not kept.

Column: main.nxml--Gene
Caption: Since TSC1, an inhibitor component of mTOR complex [37], is a target of miR501-5p (**Table 2**)  Putative gene targets of miR501-5p involved in cell proliferation and apoptosisTSC1Casp1Casp2Casp8FasGAS2CARD16BLIDBCL2L11ING3MCUPTENDCCMTSS1BRCA1RictorMAPK6MAP2K1JUNKRASNRASMYBEGFR
Genes (18): BCL2L11, BLID, BRCA1, CARD16, DCC, EGFR, GAS2, ING3, JUN, KRAS, MAP2K1, MAPK6, MCU, MTSS1, MYB, NRAS, PTEN, TSC1
